Paper: PMC7005783
Source: Rummagene, which extracts columns of genes from supplementary tables. Genes are given as human symbols even where the study used another organism, and not in the table's order.

Column: 41598_2020_59193_MOESM1_ESM.xlsx-sup2_all_mutations-Unnamed_15
Caption: We selected Case **1**  Supplementary Information
Genes (652): RHNO1, COL7A1, TRPC1, YIF1B, NYAP2, COQ3, PPFIBP2, SLC36A1, HDAC7, TTN, ZNF479, PARP8, ARMH3, PAK1, BAHCC1, SDR16C5, INTS6L, CFAP46, PTGR1, UNC5B, RBMS2, PRRC2C, PDCD11, APC, RBMXL3, ABI3BP, ATP10D, ACOT8, WDHD1, COL11A2, ZFP41, SLC38A10, EBF4, SLC9C2, CASR, PNLIPRP2, TCN1, PKHD1L1, NARS2, DUSP29, FASTKD5, POLR3GL, PSKH1, ITGBL1, HDAC4, SSX3, RGS22, EPS8L1, TMEM150B, PRKAR1A, RIOK2, LCA5, INO80B, ZNF438, PLPP6, MED12L, OLAH, HDHD5, GPR15LG, ULK4, EGR1, COL28A1, PHF21B, OAF, ADAMTS20, BTN2A1, ZNHIT2, NAP1L1, DNAI3, EPS8, MUC2, PPP1R14B, IL20RB, SIRT5, TSGA10, COL20A1, ROS1, SMCO2, CHODL, RB1CC1, MUC17, UBR2, STPG3, PRB3, ZNF708, CACNA1I, SEMA4G, FGGY, NMRK2, ZNF512, FDXR, CLASP2, BRD8, NF1, YY1, ZNF583, FUT6, GKN2, FOXL2, PXMP2, MED27, CEL, KRTAP4-5, ABCA13, ANKRD36, CCDC80, REST, TSHZ2, PLCH1, DTHD1, COL22A1, GNAS, XIRP2, PBLD, RNF44, LOXHD1, BCL11B, TRIOBP, FBXW7, DLEC1, ADAMTSL1, AXL, DENND1A, UBA3, ARSL, SPDYE5, GALNT15, C15orf40, F5, STK31, LRP1B, TOPAZ1, ANP32A, TIAL1, SLC6A14, CCHCR1, ADAM19, DYNC1LI1, TDRD1, FLAD1, CBLN2, ZNF208, NKTR, TDG, DOCK9, ABCG8, MYH15, LRRC43, OGDHL, KCNH6, UNC13D, KRTAP5-7, LARS2, KRT24, WDR26, RECQL5, LRRIQ1, ANKRD17, PTPRG, ADGRA2, USH1C, NEFH, IGFN1, ZNF534, MYH6, LRRN2, ACAT1, IFT57, VPS37B, FAM149A, QDPR, SYTL2, CD1D, CACNA1A, TIGD7, PTRH1, HCN4, MINK1, KRTAP4-3, OS9, CEP128, MAP1S, PRG4, POLR3B, LANCL1, CNTNAP4, SLC23A2, CPSF1, PTPRZ1, CHD8, MARS2, RNF212, HMMR, PARP4, TLR1, ELMO3, FBLN2, LRTM3, RBPJL, CEP85, SNRNP40, SLC25A6, STAG1, NUDT3, RTL9, PIGZ, PPFIA3, BFSP2, RECQL, FAT4, PPP1R18, SLTM, BPIFB4, SVOPL, GBA1, ANKRD18B, TLL1, PIP5K1B, GGT5, APBB2, CCDC138, ATF7IP, CSF1, CEP164, ATP10A, KAT8, ZNF493, UBE2I, ZNF93, PTPN23, ZNF365, NDST2, AMER3, KLC4, C10orf90, TOX2, TANC2, FCGR2B, GH1, RNF217, EIF3H, ZNF318, WWC1, HCAR3, SYNGAP1, COG5, ERCC6, RYR3, YAE1, DLGAP3, SHE, GRM3, TRAPPC8, SGCA, PTCD3, POLG2, HMCN1, NGDN, MORC2, KCNG3, MSH3, DNAJC4, BTN3A1, TM7SF2, ACIN1, WDR64, UBE2O, GRIA2, SBNO1, KRTAP5-8, FMO3, LDHAL6B, SRRT, VPS37C, DYNC1H1, MGAT5B, ADGRF4, MAP4K4, PLCL2, NUAK2, VIPR2, SULT1A1, DPPA3, NOTCH1, TSPAN16, EGLN2, CCDC93, HSPA4, ATP1A3, HPS6, ZNF727, SHPRH, NOS1, NIPAL4, C3, SAAL1, TMEM132A, ADAD1, DDI1, RNF6, NRDE2, CLCN1, MAP2, FAM50A, SPG7, DOCK2, SLC39A12, ZNF90, POLE, SLC24A3, ITPR2, STAB2, DOCK3, DNAI2, GRM5, FANCD2, MAP4, ZNF658, PREX1, ISL2, IFT20, HMGCR, BRCA2, CLCNKB, DNAH8, GLE1, CDCP1, MROH8, SAMD15, CC2D2A, ATP11A, NUDC, ARMCX4, FAM117B, LPAR1, CAMKV, ZNF28, MYLIP, LAX1, OR5P3, DDX60L, ZNF735, TMPRSS3, PA2G4, OBSCN, DQX1, DSPP, WHAMM, SEC24D, CDH18, PRCC, SCARF2, PIEZO2, CFAP70, IFT56, ZNF860, SGO2, TROAP, RGS12, PPP1R13L, HERC5, COLEC12, LAMA3, NR4A1, NKX6-1, PTEN, MAP7, ITGAV, CNPY1, PREX2, COL6A6, TNIP1, PSMC5, TBC1D1, SLC6A18, A2M, SLC25A53, ZNF709, CHST2, LY6G6F, RAI1, OTOL1, SAMSN1, PLEKHM1, FUT3, ZNF274, ZNF395, ONECUT3, MYH2, ZFR, HDAC5, ZNF716, KCNH1, ACR, QRICH1, ZNF595, SECTM1, ZNF91, LMNTD2, PLCB3, AP1G1, DENND5A, C1orf122, NXF3, PNPLA6, SLC22A12, LHFPL4, PRDM9, QRICH2, GAS2L2, RASGEF1B, POTEH, SSX4, STK36, NEMF, PEX1, EFHD1, CCDC40, RENBP, HOXC6, ADAMTS9, TPRX1, POP4, SPAG1, METTL13, ZNF776, PSD2, KLHL28, LMBR1L, CSPP1, UCHL1, RIMS2, ARHGEF33, DNAH2, LETM1, DDX50, IRS1, ZNF714, POTEG, MYCBPAP, MTFMT, CNOT6L, CBLN1, PTPA, OTOF, SPDYA, MUCL3, SLC22A15, SERHL2, HMGCL, XKR7, PNPLA2, CEND1, CPM, CYP2J2, GABRG1, IL17RC, CTDSP1, SLC9A4, ATG7, DNAH5, DMPK, FRMD3, SVEP1, TXNDC2, FREM2, VGLL3, MED13L, ZNF845, PCNX1, NRXN2, ADD3, CHAF1B, ZNF469, PSEN2, PSIP1, ABTB1, HHLA2, DCAF4L2, ZBTB7C, KDM6B, CNOT1, KANK1, KL, TMEM8B, MIPEP, HEATR1, SLC45A4, ADGB, ZNF468, VCAN, SUZ12, MDC1, C3orf38, MED1, PANK3, DENND4B, PRSS12, ACAA2, PRDM16, PAK5, TTBK1, PCSK6, PLEK, HMGB4, JAKMIP1, FBXL7, NR4A3, NEB, STT3A, PCDHGA7, THBS3, MEIS3, ZNF85, HERC2, MYH7, GAS2L1, SMR3A, UNC5D, SKA3, ZNF844, CTBP1, DLGAP4, ZNF267, EFNB3, TRERF1, ACCSL, PTPN13, CARHSP1, ABCC9, MARK4, DYRK3, SNX16, EHBP1L1, DCAF15, ITGAM, DNM3, UPF3A, ZNF99, MECR, FIZ1, CGN, LDB3, AOAH, ERG, ADGRD2, BTAF1, GPR179, TAF4, POLR1A, SAR1B, TMEM44, AUTS2, OR2W1, MLIP, SEC14L1, ODF2L, GPR146, ABCC4, SELPLG, RAPGEF2, USP33, OR1F1, PAMR1, CHI3L2, MUC7, TNFRSF11A, MESP1, GRM7, NOS3, TNFAIP8, CENPC, LHX6, TMEM114, CDH17, ARHGAP24, FAM186A, EMILIN2, BPTF, UBALD1, ROBO1, LILRA1, IRF9, FASTKD2, PMM1, SPTA1, FNDC4, SLIT2, TMEM59L, PCLO, COL5A2, ZNF626, MED16, SLC6A7, MAST1, PPP6R2, FXR1, ZNF599, ZNF253, MNS1, KIF2C, MVB12B, EIF2AK4, ZNF92, MYO1A, COL25A1, DNAH14, TNXB, FCGBP, NAV2, FADS6, IRX3, SCUBE3, ZKSCAN2, NIN, ACSL1, ZNF695, QNG1, NTF4, PRRC2A, NPY1R, GPR139, HUNK, CACNA2D1, YLPM1, TBC1D19, SCN4A, CNTN5, POPDC1, GPR82, ZNF830, NUAK1, FAM120B, CBX3, TNKS, CD19, YWHAE, SZT2, CREM, VWA3A, OPA1, MAGI2, IMPG1, COL24A1, CCT7, TSC1, RSPH14, OR1N2, NPR1, MCEMP1, WDR73, ZACN
